Paper: PMC11068948
Source: Rummagene, which extracts columns of genes from supplementary tables. Genes are given as human symbols even where the study used another organism, and not in the table's order.

Column: main.nxml-Table_2-Gene
Genes (16): SCN1A, SLC12A3, CASR, WFS1, MOCOS, SALL1, NUP107, IFT140, AIP, PKD2, PKD1, ALPL, ATP7A, COL4A3, NPHS2, WT1
